Paper: PMC4351299
Gene lists read by software from the paper's tables and supplementary files (Rummagene). Names were converted to human gene symbols, whatever the organism studied; row order is not kept.

Column: mmc1.xlsx-Table_S2_251_genes-Unnamed_1
Caption: Table S1. Differentially Expressed Genes between ULMS and NL, FDR < 0.0001Table S2. Differentially Expressed Genes between Two ULMS Clades, P < .001Table S3. Overexpressed Genes in Validation Samples of ULMS Compared to NL, Bonferroni Corrected P < 4.4 × 10–4. The Results from the Discovery Samples Are Shown for Reference Only to Indicate a Similar Extent and Direction of Differential ExpressionTable S4. Top 10 Gene Sets Enriched for Genes Upregulated in Tumor versus Normal Samples. Adjusted P Values Are Bonferroni Corrected for 2234 Gene SetsTable S5. Top 10 Gene Sets Enriched for Genes Downregulated in Tumor versus Normal Samples. Adjusted P Values Are Bonferroni Corrected for 2234 Gene SetsTable S6. Top 10 Gene Sets Enriched for Genes Upregulated in Tumor Clade 2 versus Tumor Clade 1 Samples. Adjusted P Values Are Bonferroni Corrected for 2234 Gene SetsTable S7. Top 10 Gene Sets Enriched for Genes Downregulated in Tumor Clade 2 versus Tumor Clade 1 Samples. Adjusted P Values Are Bonferroni Corrected for 2234 Gene SetsTable S8. Demographic and Association Table for Recurrent TumorsTable S9. Differentially Expressed Genes between Clades 1 and 2 that Overlap with the Published Subgroups of Beck et al.[13]
Genes (240): PARVB PPME1 RABGAP1 ULK2 DENND2B TSPAN6 MYOM1 IL2RG BET1 POLD1 AKAP1 FNBP1 TEDC2 FLNA UBE2I CD48 PPP1R12A SPEG CEP68 THSD4 TGFB1I1 SAC3D1 ACTN4 NSD2 ZNF174 UBN1 SELPLG SELL CASKIN2 HSPB1 DNAJA2 PARP8 CNN1 REEP1 EHBP1 SASH3 NPIPA1 RYR2 STRN4 NCOR1 TLR2 RGS19 PAWR LMOD1 ERCC2 LAPTM5 SH2D2A LCP2 RPE65 PODXL2 MICALL1 SVIL LYRM4 LEF1 RAB11FIP2 BARD1 SLC4A7 NEIL3 HIRIP3 PSMC2 CCP110 SLC25A14 LIMS2 ITPR1 ARID5B PAK3 AIF1 HADH TMEM47 FSD1 PDLIM5 TACC2 CTSS XYLT1 VDAC1 STK10 DCN PTPRC THUMPD1 SPOP NUMA1 CDIP1 CTSC TCEAL1 CPVL TRHDE PIEZO2 LILRB2 MBNL1 TMC6 FAM131A TNFRSF9 XRCC1 CCDC6 CYTIP TMEM208 ARL4D YRDC LAMP2 MEIS1 PLXNC1 FCER1G NOL7 MAZ TSPOAP1 TOP3A DAB2 MYH11 USP7 LDAF1 MLF1 ADCY9 GLRX CCDC81 PPP1R12B SSR1 RAB14 PIGL ARHGAP22 CD86 LDB3 TPM2 GOSR1 ST6GAL1 INPP5A CBX7 BMPR1A OIP5 H2AZ2 DOCK3 LPP SORBS1 DDX11 CLIC4 TPM1 ZC3H15 RB1 FERMT2 ARPC3 TUBG1 MAOB CD53 ZC3H7A CASP4 NBEA GNAQ HCK ASB13 SRF RPRM DES DGKI ITGB1BP2 HLA-DRA TEAD3 SUN2 DAG1 MICAL3 PDXK KANK2 MCTS1 MANSC1 HSPB8 KCND1 SLC48A1 PAQR4 YAP1 CHRNB1 ITM2B TRIM27 MPRIP HLA-DQB1 RNF38 MYLK POLD3 ITGA4 SYK FHL1 STK17B ARL4C RAMP1 METTL22 ADPGK RBPMS SERPINB6 CLSTN1 LYPLA2 ELAC2 LYZ LARGE1 GPSM3 NDUFA1 DCLRE1A GMIP EPM2A INPP5J SLC39A1 CACNG4 L2HGDH PLSCR4 CIC ZNF112 PITX1 GNAZ CPS1 RAC2 ACTG2 KHK CDC42EP3 MFAP5 MTUS1 MYL9 NFKBIE NKIRAS2 ASL PCDH7 RIMS3 SLC24A3 TMEM9B CSRP1 KCNMB1 IVNS1ABP SCML2 EVI2B STAG1 STAT5B WDR6 ABHD8 GLA PSMC3IP SKIC2 KPNA1 C5orf15 ZHX2 ARMC8 PRUNE2 TRIOBP NEMP1 STAC DLG5

Column: mmc2.docx-0-Gene
Caption: Figure S1. The 73-gene code set reproduced the two ULMS clades when applied to an independent validation set of 44 ULMS samples.Figure S2. Consensus clustering of validation ULMS samples confirmed clade reproducibility.Figure S3. Genes sorted by expression difference in tumor clades (clade 2/clade 1).Figure S4. (A) PFS by clade for recurrent tumors. (B) OS by clade for recurrent tumors
Genes (19): CENPF ASPM GTSE1 MKI67 RAD51AP1 CCNA2 NEK2 CCNB1 CENPA BIRC5 CDC20 NCAPG MAD2L1 FOXM1 CKS2 MCM4 CDC7 CCNB2 BUB1

Column: mmc2.docx-6-Gene
Genes (17): TPM2 SSR1 CDC42EP3 PPP1R12B RAC2 MYLK TMEM47 SORBS1 LAPTM5 BARD1 CTSC PCDH7 ACTG2 ITPR1 TSPOAP1 PTPRC CTSS
